Gene lists read by software from the paper's tables and supplementary files (Rummagene). Names were converted to human gene symbols, whatever the organism studied; row order is not kept.

Genes (6): AKT1 ALK IGF1R MAP2K7 RPS6KB1 ZHX2
Column: pcbi.1009515.s020.csv--Target
Caption: C is the concentration and the parameters IC50 and slope S are fitted. See **S1 Table**  IC50 data.(CSV)  Click here for additional data file

Paper: PMC8604339
